Paper: PMC13721140
Source: Rummagene, which extracts columns of genes from supplementary tables. Genes are given as human symbols even where the study used another organism, and not in the table's order.

Column: PMIC-26--s001.docx-0-Name; PMIC-26--s002.xlsx-Both_GPR161_and_FUZ-Prey
Genes (159): ACSL4, PPP6R1, RMDN3, UBE3A, SPTLC1, RANBP2, ARL1, PSMD3, UGGT1, XPO1, APOL2, FKBP8, ARAF, UFD1, RNF126, COPB1, DCAF8, IRAK1, QPCTL, CNIH4, SDF2, UGGT2, UBQLN2, ADRM1, PRKAR1B, NUP210, ALDH3A2, PSMC3, ABCE1, PELO, PSMB7, DNAJB4, ZC3H18, MLF2, ALG1, BAG2, PSMD13, PSMD1, ADPGK, PSMD7, PSMC4, RAB14, ATRIP, RAF1, ECPAS, RHOT1, PSMB2, PSMC5, PSMD11, PEX1, DNAJB12, NUP93, PSMA1, PSMB6, PSME4, ERLIN2, GET4, SEL1L, DNAJC7, COPG2, PPP2R5C, DNAJB11, FBXO3, ATXN10, PSMD2, EXOC4, ESYT2, DNAJB1, PSMD6, ERGIC1, USP11, FANCI, PFKM, NBR1, PSMA3, APMAP, SCFD1, TOMM70, PSMA6, MOGS, PGM3, TCAF1, PSMA7, PSMD8, TRAFD1, RHOT2, CDKAL1, ITGA6, TMEM33, FDFT1, WDTC1, UBAC2, MON2, CLPTM1, PSMD4, SGTA, DHRS7B, PSMA5, CLGN, PSMA4, PSMD12, PSMC1, NAT14, NPLOC4, USP19, CHPF, CANX, SLC27A4, WDR48, MAGT1, PON2, PSMB3, KIFC2, TMX3, PSMC6, PSMA2, HUWE1, NEU1, ARL6IP5, BAG6, PSMB1, RAD23B, TMEM201, FAF2, DHCR24, EIF2B3, AMFR, UBL4A, AUP1, AASDHPPT, IGF2R, SYVN1, P3H1, DNAJB6, VCP, TOR1AIP1, PLAA, DNAJB2, ATAD1, UBQLN1, DNAJA3, PSMB4, DNAJA2, HACL2, HM13, NDUFS3, CLPX, TMEM160, MDN1, PSMC2, PSMD14, ITM2B, KTN1, PSMB5, PRKAR1A, SDF2L1, YME1L1, STX5, STUB1

Column: PMIC-26--s002.xlsx-GPR161-Prey
Genes (658): SPINT2, PCDHGA10, DERL1, HLA-F, STAM, HADHB, STX10, EPHA4, GPX8, ECPAS, PNPLA6, MAN2A1, AUP1, DCAF8, ENTPD7, LAMP1, BAG5, ATP1B3, ATP6AP2, TM9SF3, PSMC3, CLSTN3, ENPP1, ACP2, C6orf120, PSMD11, CDH2, ATF6, MCAM, EXTL3, TMEM214, SLC12A9, ERMP1, CANX, STRN, RAB18, USP20, DSC2, ATAD1, SLC30A5, UCHL5, PPT1, INSR, NPTN, USP46, PSMA4, TEX264, LAPTM4B, EPHA2, SLC27A2, CNNM4, RER1, ALG1, PODXL, MFAP3, FUCA2, ITM2C, M6PR, FAM3C, TMEM131, PSMD6, CCDC47, PSMD7, UFD1, RHOB, VTI1B, TAF2, CADM1, SPTLC2, GALNT7, PLOD2, TFRC, VCP, FKRP, AMPD1, USP9X, DNAJC16, NRSN2, PTDSS2, SORT1, DNAJB12, MAN2A2, PDE3B, FAM8A1, SLC12A4, ZC3H18, SLC39A14, MMP10, CLGN, BMPR1A, RPN2, NEURL4, SLC30A1, STT3B, AGTRAP, UGGT2, MBTPS1, UBAC2, WDR20, LNPEP, BMPR2, RETSAT, BAG6, ZDHHC17, STT3A, PPP6R1, GRAMD1A, TMEM33, PRKACB, VEZT, TIMP1, PSMA1, ESYT1, KIDINS220, STX18, NTN1, ASPSCR1, PTRH2, SMOC1, HACL2, ARL1, VPS45, PSMD2, PSMA2, ADRM1, SYVN1, SACM1L, CPD, HS6ST2, PRAF2, TM9SF1, CNNM3, RAB2A, PLD2, EIF2B3, MAN1A1, ZNRF3, DNAJB1, PRKAR1B, CTNNA1, FZD7, TMEM87A, UBXN4, RETREG3, KTN1, PLD3, ST7, CLSTN1, GALNT1, KIAA2013, PTPRS, SYPL1, PGRMC2, SEC24B, MYOF, PSMB2, APP, CMIP, PON2, ABCB1, FN1, ESYT2, SSR4, SCFD1, GJA1, PTPRK, STX5, IGF2R, ZFPL1, SUN1, DSG2, SDF4, IGF1R, ATP7A, SCARF2, WWP2, STX16, TMED7, GOSR1, CD44, RAB7A, STXBP2, MET, PDE12, PTPRF, EPHB4, THEM6, COPB2, ABCE1, RNF121, HUWE1, UBE2J1, SEL1L, TOR1A, KDSR, PCDH10, RNF5, B3GALT6, AMFR, XPR1, PSMC1, EMC1, DNAJA2, PSMD12, TMED4, TMED9, XYLT2, MGAT4B, PIGK, WDR48, FAM20B, RPN1, HERPUD2, MAN1A2, PPP2R5C, PLAA, ATP2B3, TMUB2, PSME4, UBQLN1, DDOST, RNF126, RCN1, SLC7A1, SUMF2, PREB, PPP2R5D, RUVBL1, QPCTL, CLPTM1L, CRIM1, ARL10, NBAS, EXOC6, CARD9, STC2, PVR, BAG2, SEC24A, PPP2R5E, SLC35E1, VAMP7, TULP3, TMED1, LRRC8E, RABAC1, TGFBR1, PCDHGB5, QSOX2, PSMB5, GNA11, RHBDD1, SLC12A2, KIFC2, PSMD1, GOLM1, TMEM59L, SLC27A3, TM9SF4, TMX3, VANGL1, SLC12A7, MOSPD2, DHCR7, POMK, RAB11A, EMD, SCARB2, DNAJC13, GOLGA5, RELT, POLDIP2, PSMA6, SLMAP, NPC1, PAM, GOLGA2, EIF2B5, GLA, CANT1, FAM234B, TMEM165, RHBDD3, CDKAL1, PCYOX1, MAL2, STUB1, PLK1, ODR4, LMAN2, BCAP31, ACVR1, YIPF5, ATP6V0A1, PPP2R5B, LRIG3, TMED2, TMUB1, DNAJB6, EPHA7, SLC38A1, SLC3A2, ERLIN1, NAT14, TMEM9, CRELD1, DCAKD, IRAK1, DAGLB, LMAN2L, ZDHHC13, UFL1, BSG, METTL9, SSR1, EPHA8, TMEM259, B4GAT1, CCN2, PSMD14, PSMD8, BTRC, DNAJC7, TRAFD1, PSMD4, EMC3, MMGT1, DNAJB14, MACO1, COPG1, CLINT1, DBF4, TOMM70, EFNB1, DNAJA3, ITGB1, PFKM, PRSS23, VTI1A, NCLN, SSR3, RFXANK, SLC6A6, CXCR4, TOR1AIP1, CLPTM1, ATP1A4, GGT7, TMED10, USP12, PSMD13, VAMP3, NRP2, NOTCH2, STXBP3, HLA-C, ADPGK, MOGS, FDFT1, PCDHGA11, FBXW11, OCLN, LMTK2, TMEM106B, YIPF4, EDIL3, EPHX1, TRIR, PSMB4, NPLOC4, MGAT1, NRP1, ATP2C1, IGSF9, FAT1, GOLGB1, NCSTN, STOML2, MBOAT7, SMPD4, COPB1, EMC4, GOLIM4, RAD23B, PLEKHB2, GPRC5C, PIGS, ACVR1B, SCAMP2, FZD8, POR, IL1RAP, OS9, MMP15, DIPK2A, VILL, LSR, UBR2, RNF130, ZMPSTE24, PIP4P2, PTPRU, UBQLN2, LRRC8C, MRC2, TFPI2, APOL2, LAMP2, DCAF11, PGRMC1, PLAT, RNF167, LAMC1, TPBG, MARCHF6, PSMA3, PRKAR1A, SLC20A1, SELENOT, UGCG, STX12, HM13, PSMD10, MAN1B1, ERGIC3, UBE3A, NCR3LG1, CNIH4, LRP10, LRP11, EPHA6, COCH, BZW2, HLA-A, ARRB2, ADGRL2, PSMB7, PTK7, NID1, DNAJB5, DNAJC3, GINM1, NSF, GPR101, PSMC4, STX7, PSMC6, CWC25, SAAL1, TMEM160, COMT, ENPP4, IPO9, SGTA, MGA, PRKACG, APLP2, USP11, DDRGK1, FKBP10, PRKACA, LPCAT1, SIGMAR1, YIPF3, FNDC3A, HERPUD1, YIF1A, EPHB2, RHBDD2, NUP210, B4GALT5, CHPF2, RNF149, ALDH3A2, GORASP2, PIGO, VCAN, STX6, ASPH, HLA-B, SCAP, LTBP1, DMWD, CSGALNACT2, POMGNT2, LNPK, TTC17, CD276, PSMB1, XPO1, ATP6V0D1, SEC22B, UGGT1, EMC7, LEMD2, UBL4A, OSBPL8, PPP6R3, GANAB, APMAP, RMDN3, FNDC3B, HERC2, CDR2, ANKRD13A, COPG2, CCN1, TPP1, ADAMTS1, VRK2, SLIT2, TCAF1, PSMA5, ITM2B, C5orf15, EXT2, STX4, JPH1, CDC50A, PTPN1, DNAJB2, P2RY10, SDE2, USP19, GPC4, HMOX1, LMAN1, NAPA, CUL1, RRAS2, ITGAV, NGLY1, TOR1AIP2, SLC1A3, PNMA2, PMEPA1, CCPG1, CTNNB1, TMEM201, PSMB3, SEC63, TAPBP, ATP1B2, PIP4P1, VAMP8, GPR180, MOXD1, C1GALT1C1, SRPRA, RABL3, PCDHGC3, PEX1, PSMA7, LRRC8A, PACC1, HSPA2, SEC62, MGAT2, ERLEC1, ABCC1, RDH11, TMEM59, MAGT1, PCDH7, GOLPH3, GHDC, SGCE, RHOV, MLF2, B3GAT3, STX8, ATP1A1, IFNGR1, CHPF, ATP13A1, GPRC5A, VAPA, ARL6IP5, TXNDC15, GLG1, FURIN, TMEM106C, PSMC2, PIGT, HACD3, SLC16A1, SLC27A4, SURF4, SPTLC1, ATP2A2, CPE, HAPLN3, HAX1, MIA3, FBXO6, SELENOS, ATP6AP1, P3H1, PSMC5, TRIM32, TMED5, FBXO3, ACBD3, GAA, TTC13, CCDC127, CADPS, MYADM, ERLIN2, RNF185, ATP2B1, CHST14, GALNT3, COPE, SNAP29, GPAA1, NFXL1, FUT8, KIRREL1, SLC27A6, DNAJB4, TMX2, IPO8, YIF1B, LGR4, GALNT2, JAK1, CYP51A1, DGKE, SLC35B2, RNF170, UBQLN4, SAT1, EPHB1, TMX1, DSC3, EPCAM, XPO5, KDELR1, FAF2, GLT8D1, PSMD3, STX3, TM9SF2, CUX1, DHCR24, TIMM21, SLC1A5, ADGRG6, ATP6V0A2, FANCI, UBXN8, MPZL1, PLXNB2, ATG9A, CENPB, FAM234A, RDH14

Column: PMIC-26--s002.xlsx-FUZ-Prey
Genes (296): USP14, PSMD13, SDF2L1, PSAT1, DHCR24, PSMA2, DTL, ADPGK, ZNF609, PSMA3, SUCLG1, NPLOC4, CTR9, ZNF547, DNAJC7, DNAJB11, PSMB3, PSMC1, RBFOX2, SLC27A4, CHPF, ASNS, DNAJC11, MARCHF7, NSMCE4A, ATXN10, IZUMO3, YME1L1, DHFR, UFD1, MAGED2, PPP2R5C, TFB2M, ADRM1, PSMA5, PSMA7, SMC1A, PRKAR1B, ACADM, RNF126, EEPD1, NCKAP5, MED12, EIF4G3, RAD23B, CDKAL1, TMEM201, TSEN34, PEX3, UBR4, OCIAD1, BLTP3A, PGM3, DNAJA3, LSS, IRF2BP1, RLIM, MAD2L1BP, CDC23, TOR1AIP1, ACSL4, TRIP13, TTF2, LRWD1, ITM2B, RHOT2, RGPD5, HELZ, TUBGCP6, AGK, PRPSAP1, PEG10, PSMD2, COPS3, DHRS7B, PSMC3, CDK5RAP2, KLHL17, URGCP, USP19, CDC20, ATAD1, MON2, EIF2B3, PTOV1, RAVER1, IGF2R, ABCE1, ANAPC1, ZNF551, XPO1, UGGT1, BRAT1, RAF1, PSMD11, WDTC1, USP11, SKIC3, PSMD7, DNAJA1, KCMF1, RARS2, UBL4A, INTS11, IRAK1, PSMD4, MLPH, POLR2B, SLFN11, TARDBP, HGH1, TBP, WDR45, POLD1, FANCI, LRRC41, MLF2, ESYT2, UBR5, IDH3G, UBXN1, AFG2A, NAT14, ZER1, TAB2, GMPPA, MAVS, PSMA6, DHX40, PSMB4, GCN1, HPS1, TLE3, SNAPC1, ARMC6, NIPSNAP1, IGSF9B, PSMA1, PSMB1, PSMD8, AMBRA1, MAGED4, VCPIP1, MAIP1, PPP5C, AFG3L2, PSMA4, ARAP1, MDN1, ARL1, DNAJA2, CCAR2, MYCBP2, VPS4A, PDHX, TMEM126A, UBAC2, STUB1, PSME4, UGGT2, RADX, BIRC6, ELAC2, PRPF8, BAG6, DPM1, UBE3A, APOL2, COPB1, PSMC6, AMFR, NCDN, ALG1, BAG2, KATNB1, UBQLN2, TYSND1, KIFC2, PSMB7, TLE2, DNAJB6, GET4, CHEK2, PFKP, ERCC2, RHOT1, SCO2, SRPK3, MAGT1, ABHD10, ELFN2, VPS4B, PSMD6, GALK1, XRCC3, SPAG9, CPLANE2, LARP4, MED14, MTO1, FAF2, UAP1, PSMD3, UTRN, FDFT1, PSMD1, PSMC2, PIK3C3, PSMB5, SELENOO, ALDH3A2, PEX1, ATXN2, PI4KA, PSMC5, RAE1, STIP1, TRO, PSMD12, CCT6B, BLTP2, SON, PTGES2, VCP, ASB11, TTK, RGPD3, PSMD14, IGBP1, INTU, RANBP2, PFKL, RMDN3, ZBTB17, MAGED1, DNAJB2, PSMB2, DNAAF10, DNAJB4, SKIC2, CSTF2T, DNAJB12, OSBPL9, FKBP8, MTR, DCAF10, FBXL12, TRIB3, PLAA, HUWE1, RNGTT, HSPBP1, SDF2, TOMM22, CEP97, NAMPT, VPS18, HM13, TGFBI, ZNHIT2, TCAF1, SGTA, AAR2, PSMC4, NSUN5, OSBPL11, TELO2, KIF20B, GLUD1, HPSE2, TMEM33, CLPX, PFKM, NIPSNAP2, HACL2, SMG8, TRABD, TMEM160, DTWD2, TOMM70, ALG13, METTL13, PSMB6, WTAP, TRAFD1, PUM1, ARL6IP5, KTN1, SYVN1, UMPS, MAP2K7, EXOC2, ERLIN2, STX5, EIF3F, P3H1
